Source: Rummagene, which extracts columns of genes from supplementary tables. Genes are given as human symbols even where the study used another organism, and not in the table's order.

Genes (1392): AASDH, ABHD17C, ABHD18, ABHD2, ABITRAM, ABLIM1, ABLIM3, ABRAXAS1, ABRAXAS2, ABTB2, ACADM, ACADSB, ACTMAP, ACVR2B, ADAM22, ADAT1, ADGRE2, ADIPOR1, ADM2, ADNP2, ADPRHL1, AFF4, AGO1, AGPAT1, AGPAT3, AHCTF1, AHCYL2, AK4, ALG8, ALMS1, AMBRA1, AMMECR1, ANKH, ANKIB1, ANKMY1, ANKRD12, ANKRD13A, ANKRD17, ANKRD33B, ANKRD42, ANKS6, ANLN, ANTXR1, AP1S3, AP3S2, AP4E1, AP5S1, APBB2, APOBEC3C, APOOL, ARC, ARCN1, ARF3, ARFGEF3, ARHGAP17, ARHGAP21, ARHGAP26, ARHGAP27, ARHGAP32, ARHGAP33, ARHGAP42, ARHGAP44, ARHGEF11, ARHGEF39, ARHGEF5, ARHGEF9, ARID1A, ARID2, ARID3A, ARID3B, ARK2N, ARL2BP, ARL5A, ARL5B, ARL8B, ARNT, ARPIN, ARPP19, ARRB1, ARSB, ASAP2, ASB8, ASH1L, ASXL2, ATE1, ATF2, ATF7, ATG4A, ATG9A, ATN1, ATOSB, ATP2B4, ATP6V1E2, ATP8B3, ATP9A, ATXN1L, ATXN2, ATXN3, B3GALNT1, B3GALT9, B3GNT3, B4GALNT1, B4GALT5, B4GALT6, B9D1, BACE1, BACE2, BAG4, BANP, BARD1, BAZ1A, BAZ2B, BBOF1, BBX, BCL2L1, BCL3, BCL7B, BCL9, BCL9L, BDNF, BET1L, BICD1, BICRA, BICRAL, BIRC6, BLTP1, BMERB1, BMPR1A, BMPR2, BPTF, BRAF, BRCA2, BRD10, BRPF3, BRWD1, BTBD7, BTBD9, BTG2, C12orf75, C1orf116, C21orf91, C2CD2, C2orf42, C2orf68, C5orf22, C5orf24, C6orf132, C6orf136, C6orf62, CABLES2, CACHD1, CALCOCO1, CALM3, CAMK1D, CAPN5, CASP2, CASP8AP2, CASTOR2, CBFA2T2, CBL, CBLB, CBLL1, CBX5, CCDC120, CCDC14, CCDC3, CCDC6, CCDC66, CCDC69, CCDC91, CCDC92, CCNI, CCNT1, CCNY, CCSAP, CD83, CDC42BPA, CDC42SE2, CDIN1, CDK13, CDK14, CDK16, CDK2AP1, CDON, CDS2, CDYL, CEBPZOS, CENPN, CENPO, CEP128, CEP295, CEP72, CEP97, CERS6, CFAP263, CGGBP1, CHD7, CHD9, CHML, CHMP3, CHP1, CHRAC1, CHST11, CHST15, CIC, CILK1, CIZ1, CLASP1, CLASP2, CLCN6, CLEC16A, CLIP2, CLMN, CLOCK, CMTM4, CNOT1, CNOT4, CNOT6L, COBL, CORO2A, COX10, CPAP, CPLX1, CPS1, CRACD, CRK, CRTC1, CRTC3, CS, CSNK1G1, CSNK1G3, CSNK2A2, CSRNP2, CTDSP2, CTDSPL, CTDSPL2, CTIF, CTTNBP2NL, CXADR, CXCL16, CYB5R5, CYFIP2, CYP2S1, CYP4V2, CYREN, DBF4B, DBNDD1, DBT, DCAF10, DCAF12, DCAF16, DCAF17, DCAKD, DCLRE1C, DCUN1D3, DCUN1D4, DDAH1, DDIAS, DDX60L, DEDD2, DENND1A, DENND2D, DENND4C, DESI1, DESI2, DHDDS, DHTKD1, DIMT1, DIRAS1, DIXDC1, DMTN, DNAH14, DNAJC16, DNAJC6, DNAJC8, DNAL1, DNMT3A, DNMT3B, DOCK1, DOCK7, DOCK9, DPAGT1, DPM2, DPYSL2, DPYSL5, DR1, DROSHA, DSC2, DTD2, DTL, DTNB, DTX2, DTX3L, DUS4L-BCAP29, DVL3, DYM, DYRK2, DYRK3, EEA1, EEIG1, EFCAB14, EFNA2, EGR1, EGR2, EGR3, EIF1AD, EIF2AK1, EIF2AK2, EIF2S3, EIF4E, EIF4E3, EIF4EBP2, EIF4G3, ELAPOR2, ELF2, ELF4, ELK3, ELK4, ELOVL5, ELOVL7, EMB, EML1, EMP2, EMSY, ENAH, ENTPD5, ENTPD7, EOGT, EPAS1, EPB41L1, EPB41L5, EPN1, EPN3, EPS15, ERCC6L2, ERCC8, ERGIC1, ERO1A, ESCO1, ETNK2, ETV1, ETV6, EXD2, EXOC6B, EYA3, EZH1, F8, FAM111B, FAM117B, FAM120AOS, FAM120B, FAM131C, FAM135A, FAM149B1, FAM168A, FAM169A, FAM193A, FAM217B, FAM219A, FAM222A, FAM222B, FAM53C, FAM89B, FAM8A1, FARP1, FBRS, FBXL14, FBXL4, FBXL5, FBXO25, FBXO27, FBXO28, FBXO41, FBXW2, FBXW7, FBXW8, FCHO2, FCHSD2, FER, FERMT1, FGD1, FGD6, FGFRL1, FIP1L1, FIRRM, FLVCR1, FNBP1, FNDC3A, FNDC3B, FNIP1, FOSB, FOXJ2, FOXJ3, FOXM1, FOXN2, FOXN3, FOXO1, FOXO3, FOXP4, FRMD5, FRYL, FTH1, FTL, FTO, FUT8, FYCO1, FYRD1, FZD1, FZD5, GABPB2, GABRQ, GALNT10, GANC, GAREM1, GAREM2, GARRE1, GAS2L3, GATA2, GCH1, GDAP2, GID4, GIGYF2, GJA3, GK5, GLCE, GMEB1, GMFB, GNA13, GNAL, GNAQ, GNG12, GNG7, GNL3L, GOLPH3, GOLPH3L, GPATCH2L, GPR137B, GPR153, GPR157, GPR161, GPR180, GRAMD1A, GRB10, GRIN2D, GRK3, GSK3B, GTF2A1, GTF3C4, H6PD, HAUS5, HBE1, HBG2, HDAC4, HEATR5B, HECA, HELLS, HELZ, HERC1, HERC2, HERC4, HEYL, HIC2, HIF1AN, HIPK2, HIVEP1, HIVEP2, HIVEP3, HLCS, HMG20A, HMGA1, HMGA2, HOMEZ, HPCAL4, HS2ST1, HSD17B4, HSPA12A, HTR1D, HTT, HUS1, HYCC2, IBTK, ICMT, IFNAR2, IFNLR1, IGF1R, IGF2BP1, IGF2BP3, IL17RD, IL6ST, INO80D, INPP4A, INPP5B, INPP5J, INTS6, INVS, IPMK, IQANK1, IQGAP3, IQSEC1, IQSEC2, IRAG1, IRAK1, IRGQ, ISG20L2, ITFG2, ITPRIPL2, JADE2, JARID2, JCAD, JMJD1C, JPT2, KANK1, KANSL1, KAT7, KATNAL1, KCNJ12, KCTD1, KCTD13, KCTD15, KDM1B, KDM3A, KDM4C, KDM6B, KIAA0040, KIAA0513, KIAA1143, KIAA1958, KICS2, KIF14, KLF13, KLF3, KLF5, KLF7, KLHDC10, KLHL20, KLHL27, KLHL29, KLHL36, KMT2A, KMT2C, KMT2E, KNL1, KRAS, KREMEN1, KSR1, KSR2, LANCL1, LARP4, LATS2, LCLAT1, LCORL, LDB1, LDLRAD3, LGALS8, LHFPL2, LIFR, LIMD1, LIN54, LINGO1, LMAN1, LMBR1, LMLN, LMTK2, LMX1B, LNPK, LPAR3, LPGAT1, LRATD2, LRBA, LRCH3, LRFN1, LRFN3, LRIG2, LRP6, LRRC28, LRRK1, LSM12, LUZP1, LZTS3, MAGI1, MAL2, MALL, MAMLD1, MAN2A1, MAN2B2, MAP2K4, MAP2K5, MAPK13, MAPK1IP1L, MAPK6, MAPT, MARCHF7, MARCHF8, MARF1, MARVELD1, MARVELD2, MAST1, MAVS, MBD6, MBNL1, MBNL2, MBOAT2, MBP, MCFD2, MCM3AP, MCTP2, MCUR1, MDC1, MDM2, MDM4, MEAF6, MED1, MED13L, MED15, MED23, MED26, MED29, MEF2A, MEIS3, METTL6, METTL8, METTL9, MFAP3, MFAP3L, MGLL, MGRN1, MICAL2, MICALL1, MID1, MIMS2, MIPOL1, MIS18BP1, MKLN1, MKNK2, MKX, MLF2, MLLT10, MLXIP, MMD, MNT, MOB1A, MOB3A, MOCS1, MOSMO, MOSPD3, MPHOSPH9, MPV17, MRAS, MREG, MRPL42, MRRF, MSI1, MSI2, MTF1, MTMR10, MTMR12, MTMR6, MTMR9, MTRR, MUC3A, MVB12B, MXD4, MXI1, MYD88, MYO19, MYO5B, MYO5C, MYO9A, MYPOP, MYSM1, N4BP1, N4BP2, NAA60, NACC1, NACC2, NAF1, NALF2, NAV1, NCBP3, NCOA2, NCOA3, NCOA5, NCOA6, NCOA7, NCOR1, NDC1, NDEL1, NDRG1, NEBL, NECTIN1, NEDD4L, NEIL3, NEK4, NEMP2, NEU3, NEURL1B, NF1, NFAT5, NFATC3, NFE2L2, NFIA, NFIB, NFIC, NFKBIZ, NFXL1, NGRN, NHEJ1, NHSL3, NIPA1, NIPAL1, NIPAL2, NKIRAS2, NLGN2, NME4, NPAS2, NPAT, NR1D1, NR2C2, NR4A1, NR4A2, NRAS, NRIP1, NT5DC2, NUAK1, NUCKS1, NUDT3, NUDT4, NUMBL, NUP133, NUP153, NUP214, NUP58, OGFOD1, OGFRL1, ONECUT3, OPA3, OR51B4, OSBPL10, OSBPL5, OSBPL6, OSBPL7, OTUB2, OTUD4, OTULIN, PABPC1, PACS1, PAFAH1B1, PAICS, PALM2AKAP2, PAN3, PANK3, PAQR5, PARD6G, PARM1, PARP8, PARP9, PATJ, PAX2, PAXIP1, PBX1, PBX3, PCBD1, PCCA, PCDH7, PCGF2, PCGF3, PCGF5, PCGF6, PCNX1, PCNX2, PDE4A, PDE4B, PDE6D, PDE8A, PDGFB, PDHX, PDK3, PDPR, PEAK1, PEDS1, PEG10, PELI1, PER1, PER2, PHACTR4, PHC2, PHC3, PHETA1, PHF1, PHF21A, PHF3, PHF8, PHIP, PHLDA1, PHLPP1, PHLPP2, PIAS2, PIGB, PIGN, PIK3C2A, PIK3R4, PIP4K2A, PIP5K1C, PITPNM2, PLAGL1, PLAGL2, PLBD2, PLCB1, PLCD3, PLCXD2, PLEKHA2, PLEKHA8, PLEKHB1, PLEKHG2, PLXNA3, PML, PMS2, PNRC1, PODXL, POFUT3, POGK, POGZ, POLA1, POLK, POLQ, POLR1A, POLR3F, POM121, POPDC3, POU2F1, PPARGC1B, PPM1L, PPP1R13B, PPP1R18, PPP2R2C, PPP2R3A, PPP2R5A, PPP2R5C, PRDM2, PRDM4, PRICKLE3, PRKAB2, PRKAR2A, PRKCI, PRKD3, PRKX, PROSER1, PROSER3, PRR12, PRR14, PRR36, PRRG1, PSD3, PTAR1, PTBP3, PTCD2, PTER, PTPN12, PTPN13, PTPN18, PTPN21, PTPN3, PTPN4, PTPRA, PTPRE, PTPRG, PTPRH, PUM2, PURB, PXK, PXN, PXYLP1, QSER1, QTMAN, R3HCC1L, R3HDM1, R3HDM2, RAB11FIP2, RAB1B, RAB37, RAB3A, RAB3B, RAB3D, RAB3IP, RAB6A, RAB8A, RAB8B, RABGAP1, RAI1, RAI14, RALBP1, RALGAPA1, RALGAPB, RANBP2, RAP1GAP2, RAP2A, RAP2C, RAPGEF2, RAPH1, RARA, RASAL2, RASSF8, RAVER2, RBBP9, RBFOX2, RBM12, RBM24, RBM26, RBM28, RBM33, RBMS2, RBPJ, RBPMS2, RC3H1, RC3H2, RDH10, REEP1, REEP3, RELL1, REPS1, RERE, RESF1, REV1, REV3L, RFFL, RGP1, RHBDD1, RHNO1, RHOBTB3, RIC1, RICTOR, RIMKLA, RIMOC1, RIMS3, RIPOR1, RLF, RMND5A, RNASEH1, RNF111, RNF125, RNF144A, RNF169, RNF19A, RNF214, RNF26, RNF44, RNMT, RO60, RPAP2, RPH3AL, RPL41, RPRD1A, RPRD1B, RPRD2, RRAGD, RREB1, RSPH3, RTL8A, RTL8C, RUBCN, RUNX1, RUNX3, RXRA, S100PBP, SAMD4B, SAMD8, SAP130, SAR1B, SATB2, SBK1, SCAF11, SCAI, SCAMP1, SCAMP5, SCLT1, SCMH1, SCN5A, SDC3, SDR42E1, SEC14L4, SEC24A, SEC24B, SEC24D, SEC31A, SECTM1, SEMA6A, SENP1, SEPTIN3, SERAC1, SERPINB8, SETD1A, SETD1B, SETD2, SETD5, SETD7, SETDB1, SETDB2, SFT2D2, SGO1, SH2B3, SH3BGRL2, SH3BP2, SH3D19, SH3GLB1, SH3PXD2B, SH3RF2, SH3TC2, SHISA5, SHOC2, SHPRH, SIDT2, SIM2, SIMC1, SIN3A, SIPA1L1, SIPA1L2, SIPA1L3, SKI, SLAIN2, SLC12A6, SLC16A7, SLC24A1, SLC25A12, SLC25A15, SLC25A23, SLC25A39, SLC25A43, SLC26A2, SLC29A3, SLC29A4, SLC30A6, SLC35D1, SLC35D2, SLC35E2B, SLC35F2, SLC35F5, SLC35F6, SLC38A12, SLC38A7, SLC41A1, SLC45A4, SLC48A1, SLC4A7, SLC6A8, SLC71A2, SLC7A6, SLC9A8, SLC9B2, SLX4, SMAD2, SMAD5, SMG6, SMG7, SMIM10L1, SNN, SNRK, SNRPD3, SNTB2, SNX12, SNX13, SNX19, SNX27, SNX33, SOAT1, SOCS4, SOS1, SOX12, SP1, SP140L, SP2, SP3, SP4, SPA17, SPATA13, SPATA2, SPATS2L, SPECC1, SPG11, SPINDOC, SPIRE1, SPRING1, SPRYD4, SPRYD7, SPTBN2, SRBD1, SRD5A3, SRFBP1, SRGAP2, SRR, SRRM1, SSH1, SSH2, SSH3, ST6GAL1, ST7, STAG1, STAM, STIL, STK38, STK40, STOX1, STPG1, STRADB, STRN3, STX17, STX2, STXBP5, STYX, SUFU, SUSD6, SYNGAP1, SYNPO, SYT1, SYT17, SYT7, SZT2, TAB2, TAB3, TACC1, TAF8, TBC1D13, TBC1D17, TBC1D19, TBC1D20, TBC1D22B, TBC1D25, TBC1D31, TBC1D5, TBCEL, TBCK, TBKBP1, TBX18, TC2N, TCF12, TCF7L1, TCF7L2, TCTN1, TDRD3, TEAD1, TEAD2, TESK1, TET2, TEX261, TFAP2A, TFCP2L1, TFDP2, TFPI, TFR2, TGFB1I1, TGFBR2, TGFBRAP1, THADA, THSD4, TIAM1, TICAM1, TICRR, TIGD2, TIMM10B, TINF2, TIRAP, TJP1, TLCD4, TLE2, TLK1, TMC5, TMCC1, TMCC3, TMED8, TMEM106B, TMEM143, TMEM161B, TMEM182, TMEM214, TMEM223, TMEM245, TMEM50B, TMEM62, TMEM64, TMOD2, TMT1B, TNFSF12, TNKS, TNRC6A, TNRC6C, TP53I11, TP53INP1, TP73, TPD52, TPST2, TRAF3, TRAF3IP2, TRAF6, TRAK2, TRAM2, TRAPPC8, TRAPPC9, TRDMT1, TRERF1, TRIB1, TRIB2, TRIM14, TRIM2, TRIM62, TSC1, TSC2, TSPAN18, TTC3, TTL, TTLL4, TTLL5, TTLL7, TTPAL, TTYH3, TUBB4A, TUBG2, TUBGCP4, TUG1, TULP3, TXNDC12, UBALD1, UBAP2, UBAP2L, UBE2D2, UBE2D4, UBE2E3, UBE2G1, UBE2J1, UBE4B, UBFD1, UBP1, UBR1, UBR2, UBXN2B, UBXN7, UGGT2, UHMK1, ULBP1, ULBP3, ULK2, UNC13A, USF3, USP2, USP3, USP31, USP37, USP6NL, UST, UTP20, UTP25, UTP4, UTRN, VAMP2, VEZF1, VGLL4, VIPAS39, VKORC1L1, VMA21, VPS13A, VPS13B, VPS13C, VPS45, VPS50, VPS8, VTI1B, VWA5B2, VWA8, VWDE, WAC, WASF1, WASF2, WASL, WDFY2, WDHD1, WDR20, WDR35, WDR7, WDR72, WHRN, WIPF2, WIPF3, WIZ, WWC2, XPNPEP3, XPO7, XPR1, XRCC2, XRN1, XRRA1, YTHDF3, ZBED3, ZBTB10, ZBTB2, ZBTB21, ZBTB25, ZBTB4, ZBTB41, ZBTB43, ZBTB44, ZBTB45, ZBTB8A, ZC2HC1A, ZC3H12C, ZC3HAV1, ZCCHC14, ZCCHC2, ZDHHC2, ZDHHC20, ZDHHC23, ZDHHC3, ZDHHC6, ZDHHC8, ZFAND4, ZFHX4, ZFP36, ZFP36L1, ZFP90, ZFP91, ZFR, ZFX, ZGRF1, ZHX3, ZKSCAN1, ZKSCAN3, ZKSCAN8, ZMIZ1, ZMIZ2, ZMYM2, ZMYND8, ZNF121, ZNF124, ZNF143, ZNF207, ZNF213, ZNF219, ZNF264, ZNF267, ZNF275, ZNF28, ZNF280B, ZNF280C, ZNF296, ZNF304, ZNF320, ZNF33A, ZNF33B, ZNF346, ZNF35, ZNF358, ZNF362, ZNF384, ZNF385A, ZNF385B, ZNF398, ZNF41, ZNF431, ZNF436, ZNF451, ZNF462, ZNF467, ZNF488, ZNF516, ZNF526, ZNF532, ZNF557, ZNF561, ZNF57, ZNF587, ZNF618, ZNF620, ZNF628, ZNF629, ZNF644, ZNF646, ZNF652, ZNF655, ZNF664, ZNF687, ZNF689, ZNF704, ZNF710, ZNF778, ZNF791, ZNF83, ZNF865, ZNF92, ZNRF3, ZRANB3, ZSCAN29, ZSWIM1, ZSWIM6, ZYG11B, ZZEF1
Column: 41467_2024_53400_MOESM8_ESM.xlsx-Table_5-WT_Control

Genes (1374): AASDH, ABHD17C, ABHD18, ABHD2, ABITRAM, ABLIM1, ABLIM3, ABRAXAS1, ABRAXAS2, ABTB2, ACADM, ACADSB, ACOX1, ACTMAP, ACVR2B, ADAM22, ADAT1, ADGRE2, ADIPOR1, ADM2, ADNP2, ADPRHL1, AFF4, AGO1, AGPAT1, AGPAT3, AHCTF1, AHCYL2, AK4, ALG8, ALMS1, AMBRA1, AMMECR1, ANKH, ANKIB1, ANKMY1, ANKRD12, ANKRD13A, ANKRD17, ANKRD33B, ANKRD42, ANKS6, ANLN, ANTXR1, AP1S3, AP3S2, AP4E1, AP5S1, APBB2, APOBEC3C, APOOL, ARC, ARCN1, ARF3, ARFGEF3, ARHGAP17, ARHGAP21, ARHGAP26, ARHGAP27, ARHGAP32, ARHGAP33, ARHGAP42, ARHGAP44, ARHGEF11, ARHGEF39, ARHGEF5, ARHGEF9, ARID1A, ARID2, ARID3A, ARID3B, ARK2N, ARL2BP, ARL5A, ARL5B, ARL8B, ARNT, ARPIN, ARPP19, ARRB1, ARSB, ASAP2, ASB8, ASH1L, ASXL2, ATE1, ATF2, ATF7, ATG4A, ATG9A, ATN1, ATOSB, ATP2B4, ATP6V1E2, ATP8B3, ATP9A, ATXN1L, ATXN3, B3GALNT1, B3GALT9, B3GNT3, B4GALNT1, B4GALT5, B4GALT6, B9D1, BACE1, BACE2, BAG4, BANP, BARD1, BAZ1A, BAZ2B, BBOF1, BBX, BCL2L1, BCL3, BCL7B, BCL9, BCL9L, BDNF, BET1L, BICD1, BICRA, BICRAL, BIRC6, BLTP1, BMERB1, BMPR1A, BMPR2, BPTF, BRAF, BRCA2, BRD10, BRPF3, BRWD1, BTBD7, BTBD9, BTG2, C12orf75, C1orf116, C21orf91, C2CD2, C2orf42, C2orf68, C5orf22, C5orf24, C6orf132, C6orf136, C6orf62, CABLES2, CACHD1, CALCOCO1, CALM3, CAMK1D, CAPN5, CAPRIN1, CASP2, CASP8AP2, CASTOR2, CBFA2T2, CBL, CBLB, CBLL1, CBX5, CCDC120, CCDC14, CCDC3, CCDC6, CCDC66, CCDC69, CCDC91, CCDC92, CCNI, CCNT1, CCNY, CCSAP, CD83, CDC27, CDC42BPA, CDC42SE2, CDIN1, CDK13, CDK14, CDK16, CDK2AP1, CDK6, CDON, CDS2, CDYL, CEBPZOS, CENPN, CENPO, CEP128, CEP295, CEP72, CEP97, CERS6, CFAP263, CGGBP1, CHD7, CHD9, CHML, CHMP3, CHP1, CHRAC1, CHST11, CHST15, CIC, CILK1, CIZ1, CLASP1, CLASP2, CLCN6, CLEC16A, CLIP2, CLMN, CMTM4, CNOT1, CNOT4, CNOT6L, CORO2A, COX10, CPAP, CPLX1, CPS1, CRACD, CRK, CRTC1, CRTC3, CS, CSNK1G1, CSNK1G3, CSNK2A1, CSNK2A2, CSRNP2, CTDSPL, CTDSPL2, CTIF, CTTNBP2NL, CXADR, CXCL16, CYB5R5, CYFIP2, CYP2S1, CYP4V2, CYREN, DBF4B, DBNDD1, DBT, DCAF10, DCAF12, DCAF16, DCAF17, DCAKD, DCLRE1C, DCUN1D3, DCUN1D4, DDAH1, DDIAS, DDX60L, DEDD2, DENND1A, DENND2D, DESI1, DESI2, DHDDS, DHTKD1, DIMT1, DIRAS1, DIXDC1, DMTN, DNAH14, DNAJC16, DNAJC6, DNAJC8, DNAL1, DNMT3A, DNMT3B, DOCK7, DOCK9, DPAGT1, DPM2, DPYSL2, DPYSL5, DR1, DROSHA, DSC2, DTD2, DTL, DTNB, DTX2, DTX3L, DUS4L-BCAP29, DVL3, DYM, DYRK2, DYRK3, EEA1, EEIG1, EFCAB14, EFNA2, EGR1, EGR2, EGR3, EIF1AD, EIF2AK1, EIF2AK2, EIF2S3, EIF4E, EIF4E3, EIF4EBP2, EIF4G3, ELAPOR2, ELF2, ELF4, ELK3, ELK4, ELOVL5, ELOVL7, EMB, EML1, EMP2, EMSY, ENAH, ENTPD5, ENTPD7, EOGT, EPAS1, EPB41L1, EPB41L5, EPN1, EPN3, EPS15, ERCC6L2, ERCC8, ERGIC1, ERO1A, ESCO1, ETNK2, ETV1, ETV6, EXD2, EXOC6B, EYA3, EZH1, F8, FAM111B, FAM117B, FAM120AOS, FAM120B, FAM131C, FAM135A, FAM149B1, FAM168A, FAM169A, FAM217B, FAM219A, FAM222A, FAM222B, FAM53C, FAM89B, FAM8A1, FARP1, FBRS, FBXL14, FBXL4, FBXL5, FBXO25, FBXO27, FBXO28, FBXO41, FBXW2, FBXW7, FBXW8, FCHO2, FCHSD2, FEM1C, FER, FERMT1, FGD1, FGD6, FGFRL1, FIP1L1, FIRRM, FLVCR1, FNBP1, FNDC3A, FNDC3B, FNIP1, FOSB, FOXJ2, FOXJ3, FOXM1, FOXN2, FOXN3, FOXO1, FOXO3, FOXP4, FRMD5, FRYL, FTL, FTO, FUT8, FYCO1, FYRD1, FZD1, FZD5, GABPB2, GABRQ, GALNT10, GANC, GAREM1, GAREM2, GARRE1, GAS2L3, GATA2, GCH1, GDAP2, GID4, GIGYF2, GJA3, GK5, GLCE, GMEB1, GMFB, GNA13, GNAL, GNAQ, GNG12, GNG7, GNL3L, GOLPH3, GOLPH3L, GPATCH2L, GPR137B, GPR153, GPR157, GPR161, GPR180, GPSM2, GRAMD1A, GRB10, GRIN2D, GRK3, GRPEL2, GSK3B, GTF2A1, GTF3C4, H6PD, HAUS5, HBE1, HBG2, HDAC4, HEATR5B, HECA, HELLS, HELZ, HERC1, HERC2, HERC4, HEYL, HIC2, HIF1AN, HIPK2, HIVEP2, HIVEP3, HLCS, HMG20A, HMGA1, HMGA2, HOMEZ, HPCAL4, HS2ST1, HSD17B4, HSPA12A, HTR1D, HUS1, HYCC2, IBTK, ICMT, IFNAR2, IFNLR1, IGF1R, IGF2BP1, IGF2BP3, IL17RD, IL6ST, INO80D, INPP4A, INPP5B, INPP5J, INTS6, INVS, IPMK, IQANK1, IQGAP3, IQSEC1, IRAG1, IRAK1, IRGQ, ISG20L2, ITFG2, ITPRIPL2, JADE2, JARID2, JCAD, JMJD1C, JPT2, KANK1, KANSL1, KAT7, KATNAL1, KCNJ12, KCTD1, KCTD13, KCTD15, KDM1B, KDM3A, KDM4C, KDM6B, KIAA0040, KIAA0513, KIAA1143, KIAA1958, KICS2, KIF14, KLF13, KLF3, KLF5, KLF7, KLHDC10, KLHL20, KLHL27, KLHL29, KLHL36, KMT2A, KMT2C, KMT2E, KNL1, KRAS, KREMEN1, KSR1, KSR2, LANCL1, LARP4, LATS2, LCLAT1, LCORL, LDB1, LDLRAD3, LGALS8, LHFPL2, LIFR, LIMD1, LIN54, LINGO1, LIX1L, LMAN1, LMBR1, LMLN, LMTK2, LMX1B, LNPK, LPAR3, LPGAT1, LRBA, LRCH3, LRFN1, LRFN3, LRIG2, LRP6, LRRC28, LRRC8C, LRRK1, LSM12, LUZP1, LZTS3, MAGI1, MAL2, MALL, MAMLD1, MAN2A1, MAN2B2, MAP2K4, MAP2K5, MAPK13, MAPK1IP1L, MAPK6, MAPT, MARCHF7, MARCHF8, MARF1, MARVELD2, MAST1, MAVS, MBD6, MBNL1, MBNL2, MBOAT2, MBP, MCFD2, MCM3AP, MCTP2, MCUR1, MDC1, MDM2, MDM4, MEAF6, MED1, MED13L, MED15, MED23, MED26, MED29, MEF2A, MEIS3, METTL6, METTL8, METTL9, MFAP3, MFAP3L, MGLL, MICAL2, MICALL1, MID1, MIMS2, MIPOL1, MIS18BP1, MKLN1, MKNK2, MKX, MLF2, MLLT10, MLXIP, MMD, MNT, MOB1A, MOB3A, MOCS1, MOSMO, MOSPD3, MPHOSPH9, MPV17, MRAS, MREG, MRPL42, MRRF, MSI1, MSI2, MTF1, MTMR10, MTMR12, MTMR6, MTMR9, MTRR, MUC3A, MVB12B, MXD4, MXI1, MYCBP, MYD88, MYO19, MYO5B, MYO5C, MYO9A, MYPOP, MYSM1, N4BP1, N4BP2, NAA60, NACC1, NACC2, NAF1, NALF2, NAV1, NCBP3, NCOA2, NCOA3, NCOA5, NCOA6, NCOA7, NCOR1, NDC1, NDEL1, NEBL, NECTIN1, NEDD4L, NEIL3, NEK4, NEMP2, NEU3, NEURL1B, NF1, NFAT5, NFATC3, NFE2L2, NFIA, NFIB, NFIC, NFKBIZ, NFXL1, NGRN, NHEJ1, NHSL3, NIPA1, NIPAL1, NIPAL2, NKIRAS2, NME4, NPAS2, NPAT, NR1D1, NR2C2, NR4A2, NRAS, NT5DC2, NUAK1, NUCKS1, NUDT3, NUDT4, NUMBL, NUP133, NUP153, NUP214, NUP58, NXT2, OGFOD1, OGFRL1, ONECUT3, OPA3, OR51B4, OSBPL10, OSBPL6, OSBPL7, OTUB2, OTUD4, OTULIN, PABPC1, PACS1, PAFAH1B1, PAICS, PALM2AKAP2, PAN3, PANK3, PAQR5, PARD6G, PARM1, PARP8, PARP9, PATJ, PATL1, PAX2, PAXIP1, PBX1, PBX3, PCBD1, PCCA, PCDH7, PCGF2, PCGF3, PCGF5, PCGF6, PCNX1, PCNX2, PDE4A, PDE4B, PDE6D, PDE8A, PDGFB, PDHX, PDK3, PDPR, PEAK1, PEDS1, PEG10, PELI1, PER2, PHACTR4, PHC2, PHC3, PHETA1, PHF1, PHF3, PHF8, PHIP, PHLPP1, PHLPP2, PIAS2, PIGB, PIGN, PIK3C2A, PIK3R4, PIP4K2A, PIP5K1C, PITPNM2, PLAGL1, PLAGL2, PLBD2, PLCB1, PLCD3, PLCXD2, PLEKHA2, PLEKHA8, PLEKHB1, PLEKHG2, PLXNA3, PML, PMS2, PNRC1, PODXL, POFUT3, POGK, POGZ, POLA1, POLK, POLQ, POLR1A, POLR3F, POM121, POPDC3, PPARGC1B, PPM1L, PPP1R13B, PPP1R18, PPP2R2C, PPP2R3A, PPP2R5A, PPP2R5C, PRDM2, PRDM4, PRICKLE3, PRKAB2, PRKAR2A, PRKCI, PRKD3, PRKX, PROSER1, PROSER3, PRR12, PRR14, PRR36, PRRG1, PSD3, PTAR1, PTBP3, PTCD2, PTER, PTPN12, PTPN13, PTPN18, PTPN21, PTPN3, PTPN4, PTPRA, PTPRE, PTPRG, PTPRH, PUM2, PURB, PXK, PXN, PXYLP1, QSER1, QTMAN, R3HCC1L, R3HDM1, R3HDM2, RAB11FIP2, RAB1B, RAB37, RAB3A, RAB3B, RAB3D, RAB3IP, RAB6A, RAB8A, RAB8B, RABGAP1, RAI1, RAI14, RALBP1, RALGAPA1, RALGAPB, RANBP2, RAP1GAP2, RAP2A, RAP2C, RAPGEF2, RAPH1, RARA, RASAL2, RASSF8, RAVER2, RBBP9, RBM12, RBM24, RBM26, RBM28, RBM33, RBMS2, RBPJ, RBPMS2, RC3H1, RC3H2, RCAN3, RDH10, REEP1, REEP3, RELL1, REPS1, RERE, REV1, REV3L, RFFL, RGP1, RHBDD1, RHNO1, RHOBTB3, RIC1, RICTOR, RIMKLA, RIMOC1, RIMS3, RIPOR1, RLF, RMND5A, RNASEH1, RNF111, RNF125, RNF144A, RNF169, RNF19A, RNF214, RNF26, RNF44, RNMT, RO60, RPAP2, RPH3AL, RPL41, RPRD1A, RPRD1B, RRAGD, RREB1, RSPH3, RTL8A, RUBCN, RUNX1, RUNX3, RXRA, S100PBP, SAMD4B, SAMD8, SAP130, SAR1B, SATB2, SBK1, SCAF11, SCAI, SCAMP1, SCAMP5, SCLT1, SCMH1, SCN5A, SDC3, SDR42E1, SEC14L4, SEC24A, SEC24B, SEC24D, SEC31A, SECTM1, SEMA6A, SENP1, SEPTIN3, SERAC1, SERPINB8, SERTAD2, SETD1A, SETD1B, SETD2, SETD5, SETD7, SETDB1, SETDB2, SFT2D2, SGO1, SH2B3, SH3BGRL2, SH3BP2, SH3D19, SH3GLB1, SH3PXD2B, SH3RF2, SH3TC2, SHISA5, SHOC2, SHPRH, SIDT2, SIM2, SIMC1, SIN3A, SIPA1L1, SIPA1L2, SIPA1L3, SKI, SLAIN2, SLC12A6, SLC16A7, SLC24A1, SLC25A12, SLC25A15, SLC25A23, SLC25A39, SLC25A43, SLC26A2, SLC29A3, SLC29A4, SLC30A6, SLC35D1, SLC35D2, SLC35E2B, SLC35F2, SLC35F5, SLC35F6, SLC38A12, SLC38A7, SLC41A1, SLC45A4, SLC48A1, SLC4A7, SLC6A8, SLC71A2, SLC7A6, SLC9A8, SLC9B2, SLX4, SMAD2, SMAD5, SMG6, SMG7, SMIM10L1, SNN, SNRK, SNRPD3, SNTB2, SNX12, SNX13, SNX19, SNX27, SNX33, SOAT1, SOCS4, SOS1, SOX12, SP1, SP140L, SP2, SP4, SPA17, SPATA13, SPATA2, SPATS2L, SPECC1, SPG11, SPINDOC, SPIRE1, SPRING1, SPRYD4, SPRYD7, SPTBN2, SRBD1, SRD5A3, SRFBP1, SRGAP2, SRR, SRRM1, SSH1, SSH2, SSH3, ST6GAL1, ST7, STAG1, STAM, STIL, STK38, STK40, STOX1, STPG1, STRADB, STRN3, STX17, STX2, STXBP5, STYX, SUFU, SUSD6, SVIL, SYNGAP1, SYNPO, SYT1, SYT17, SYT7, SZT2, TAB2, TACC1, TAF8, TBC1D13, TBC1D17, TBC1D19, TBC1D20, TBC1D22B, TBC1D25, TBC1D31, TBC1D5, TBCEL, TBCK, TBKBP1, TBX18, TC2N, TCF12, TCF7L1, TCF7L2, TCTN1, TDRD3, TEAD1, TEAD2, TESK1, TEX261, TFAP2A, TFAP4, TFCP2L1, TFPI, TFR2, TGFB1I1, TGFBRAP1, THADA, THSD4, TIAM1, TICRR, TIGD2, TIMM10B, TINF2, TIRAP, TJP1, TLCD4, TLE2, TLK1, TMC5, TMCC1, TMCC3, TMED8, TMEM106B, TMEM143, TMEM161B, TMEM182, TMEM184C, TMEM214, TMEM223, TMEM245, TMEM50B, TMEM62, TMOD2, TMT1B, TNFSF12, TNKS, TNRC6A, TNRC6C, TP53I11, TP53INP1, TP73, TPD52, TPGS2, TPST2, TRAF3, TRAF3IP2, TRAF6, TRAK2, TRAM2, TRAPPC8, TRAPPC9, TRDMT1, TRERF1, TRIB2, TRIM14, TRIM2, TRIM62, TSC1, TSC2, TSPAN18, TTC3, TTL, TTLL4, TTLL5, TTLL7, TTPAL, TTYH3, TUBB4A, TUBG2, TUBGCP4, TUG1, TULP3, TXNDC12, UBALD1, UBAP2, UBAP2L, UBE2D2, UBE2D4, UBE2E3, UBE2G1, UBE2J1, UBE4B, UBFD1, UBP1, UBR1, UBXN2B, UBXN7, UGGT2, UHMK1, ULBP1, ULBP3, ULK2, UNC13A, USF3, USP2, USP3, USP31, USP37, USP6NL, UST, UTP20, UTP25, UTP4, UTRN, VAMP2, VEZF1, VGLL4, VIPAS39, VKORC1L1, VMA21, VPS13A, VPS13B, VPS13C, VPS45, VPS50, VPS8, VTI1B, VWA5B2, VWA8, VWDE, WAC, WASF1, WASF2, WASL, WDFY2, WDHD1, WDR20, WDR35, WDR7, WDR72, WHRN, WIPF2, WIPF3, WIZ, WWC2, XPNPEP3, XPO4, XPO7, XPR1, XRCC2, XRN1, XRRA1, ZBED3, ZBTB10, ZBTB2, ZBTB21, ZBTB25, ZBTB4, ZBTB41, ZBTB43, ZBTB44, ZBTB45, ZBTB8A, ZC2HC1A, ZC3H12C, ZC3HAV1, ZCCHC14, ZCCHC2, ZDHHC2, ZDHHC20, ZDHHC23, ZDHHC3, ZDHHC6, ZDHHC8, ZFAND4, ZFHX4, ZFP36L1, ZFP90, ZFP91, ZFR, ZFX, ZGRF1, ZHX3, ZKSCAN3, ZKSCAN8, ZMIZ1, ZMIZ2, ZMYM2, ZMYND8, ZNF121, ZNF124, ZNF143, ZNF207, ZNF213, ZNF219, ZNF264, ZNF267, ZNF275, ZNF28, ZNF280B, ZNF280C, ZNF296, ZNF304, ZNF320, ZNF33A, ZNF33B, ZNF346, ZNF35, ZNF358, ZNF362, ZNF384, ZNF385A, ZNF385B, ZNF398, ZNF41, ZNF431, ZNF436, ZNF451, ZNF462, ZNF467, ZNF488, ZNF516, ZNF526, ZNF532, ZNF557, ZNF561, ZNF562, ZNF57, ZNF587, ZNF618, ZNF620, ZNF628, ZNF629, ZNF644, ZNF646, ZNF652, ZNF655, ZNF664, ZNF687, ZNF689, ZNF710, ZNF778, ZNF791, ZNF827, ZNF83, ZNF865, ZNF92, ZNRF3, ZRANB3, ZSCAN29, ZSWIM1, ZSWIM6, ZYG11B, ZZEF1
Column: 41467_2024_53400_MOESM8_ESM.xlsx-Table_5-S181E_Control

Paper: PMC11490574 (part 1 of 3)
